Paper: PMC10746608 (part 21 of 37)
Source: Rummagene, which extracts columns of genes from supplementary tables. Genes are given as human symbols even where the study used another organism, and not in the table's order.

Column: 427_2023_709_MOESM4_ESM.xlsx-SOX2_targets_enrichment-Unnamed_99
Caption: goal, we first performed enrichment analyses on the lists of the known targets of **4**  Supplemental data file 4. GO analyses of TFs KLF4, MITF, NR3C1, and SOX2. (XLSX 2673 kb)
Genes (82): ABI2, ACTR1A, ADCY3, ALDH1A2, APC, AREG, AXIN1, CAMK2B, CARM1, CASP4, CBR1, CDC42BPA, CTNNB1, DENND2C, DNM1, ELOVL6, ERBB3, EZH2, FABP1, FBXO22, FGD4, FGF10, FGF9, FGFR1, GAB1, GALNTL6, GIT1, GNAI1, GNG4, HERPUD1, HEY2, ID1, IFNG, ITGA5, JAK1, KPNA3, LAMA2, LAMC1, LRPPRC, MAP3K12, MAPK9, MED17, MED25, MIB2, MMP7, MOGAT2, MRAS, MUC13, NAPA, NCOA1, NOTUM, OAS1, PAK3, PDE7A, PER2, PIGL, PPARG, PPP1R12B, PPP1R13B, PPP2R5A, PRPF19, PSMC2, PTPRF, RIPK2, RNMT, RPS24, SCN2A, SEMA6C, SLC2A1, SRC, STAT3, TBX6, TCF7L2, TEAD3, THBS3, UPF2, UPP1, VAV3, WWP1, ZIC5, ZMYM2, ZNF43

Column: 427_2023_709_MOESM4_ESM.xlsx-SOX2_targets_enrichment-Unnamed_100
Caption: goal, we first performed enrichment analyses on the lists of the known targets of **4**  Supplemental data file 4. GO analyses of TFs KLF4, MITF, NR3C1, and SOX2. (XLSX 2673 kb)
Genes (82): ABI2, ACTR2, ADA, ADCY4, AIFM1, AKAP1, ALDH1A1, AP2M1, ARHGEF1, ASAP3, ASH2L, ATM, CAMK2D, CDH1, CENPL, CHST4, COL2A1, CTNNB1, CXCR4, DOCK1, DST, DUSP4, ELOVL1, ELOVL7, ELP4, FAS, FOS, FOXA2, GIT1, GLI2, GNA11, GPAM, GRK3, HERPUD1, ITGB1, KANK1, KIF13B, LAMA1, LAPTM5, LEFTY1, LGR6, LMAN1, MAP2K1, MAPK10, MAPK15, MAPK9, NCOA2, NDEL1, NEFL, NRG1, NTRK2, OASL, PAK1, PHF20, PIK3CA, PIK3CD, PIK3IP1, POFUT2, PPP2R5A, PPP3CA, PRR5, PSMB9, PTN, RASA3, RASGRF2, RHOH, RND3, RPS21, RPS23, SEMA3A, SERP1, SLC44A2, SYK, TCF7L1, TIMP2, TMED9, TRAF6, TTC8, VAV2, ZIK1, ZNF217, ZNF41

Column: 427_2023_709_MOESM4_ESM.xlsx-SOX2_targets_enrichment-Unnamed_101
Caption: goal, we first performed enrichment analyses on the lists of the known targets of **4**  Supplemental data file 4. GO analyses of TFs KLF4, MITF, NR3C1, and SOX2. (XLSX 2673 kb)
Genes (79): ABCC4, ADCY2, ADCY3, ANXA5, CACYBP, CALR, CARM1, CENPM, COL25A1, COX4I1, COX7B, CSRP2, CTSH, CXCR4, DNM2, DUSP1, DUSP10, DUSP5, EGFR, ERBB4, EXOC7, FGD5, FOS, GAB2, GNA12, GNAI2, GRHL2, GSK3B, HERPUD1, HEXB, IFNA14, ITGA9, JAK3, KRAS, LAMC2, LCK, LFNG, LGMN, LGR4, MAPK10, MAPK12, MECP2, MED16, MED27, MIB1, NCOA2, NCOR1, NDEL1, NEXN, NTN4, PAK1, PAX6, PER1, PIAS4, PLCB1, PPARA, RAC2, RARA, RASA1, RASA3, RELN, ROBO2, RPS24, RSPO3, SEMA6A, SPRY2, SRC, TAOK3, TMED3, TNRC6A, TRADD, TTLL1, UPF2, VAV3, WEE1, WNT7B, XPO1, YWHAE, ZDHHC17

Column: 427_2023_709_MOESM4_ESM.xlsx-SOX2_targets_enrichment-Unnamed_102
Caption: goal, we first performed enrichment analyses on the lists of the known targets of **4**  Supplemental data file 4. GO analyses of TFs KLF4, MITF, NR3C1, and SOX2. (XLSX 2673 kb)
Genes (80): ACVR2A, ADCY1, AREG, ARF3, AXIN2, BDKRB2, CA6, CD38, CDKN1B, CDO1, CENPN, CNOT12, COL11A1, CRIP2, CXCR2, DENND2A, DLC1, DLGAP5, DNM3, EGFR, ERBB2, FBXW7, FGFBP1, FKBP1A, GAS6, GGA3, GID4, GNG8, GSK3A, GSK3B, HEY1, IL15, IMPA2, IRF1, ITGA3, ITPK1, KIF1C, KLF15, KRAS, LEFTY2, LPIN1, LRPPRC, LYPLA1, MECOM, MED12, MED27, MOGAT1, NCOA2, NEUROG1, NR5A2, NRG2, NRP1, OAS2, PARD6G, PCYT1B, PER3, PGRMC2, PIAS3, PPARD, PRKAG1, PTGR1, RASA2, RASA4, RASGRF1, RELN, RHOF, RPS21, RPS23, SEMA3G, SEMA6D, SLC2A3, SRC, TEAD4, TFF3, TNRC6B, VAV3, WNT7A, WNT8A, YPEL1, ZMYM2

Column: 427_2023_709_MOESM4_ESM.xlsx-SOX2_targets_enrichment-Unnamed_103
Caption: goal, we first performed enrichment analyses on the lists of the known targets of **4**  Supplemental data file 4. GO analyses of TFs KLF4, MITF, NR3C1, and SOX2. (XLSX 2673 kb)
Genes (75): ADCY2, ADCY7, AGTPBP1, AP3S1, APC, ASAP1, CACNB2, CASP3, CCR6, CDKN1B, CENPO, CITED2, COPZ2, CTSL, CXCR4, DUSP6, ELOVL5, ERBB2, FGD1, FLT1, GLI3, GPS1, HEXA, HSP90AA1, HSPB1, IRF1, ITGA1, ITGA3, ITGB8, JAK1, JAM2, KCNC2, KITLG, KSR1, LAMA4, LAMC1, LIMS1, MAP2K1, MAPK1, MAPK10, MAPT, MED14, MED26, MFAP1, MVB12B, MYBBP1A, NCOA2, NCOA3, NELFA, NRP2, NTF3, PDE4B, PDE7A, PIK3CA, PKN2, PPARG, PPP2R5C, PTEN, PTGER4, PTGS2, RASA1, RHOD, ROBO2, RPS24, S100A1, SAMM50, SERPINB8, SPP1, TBX3, TEK, TFF1, THBS1, TNRC6C, TRAF6, ZNF483

Column: 427_2023_709_MOESM4_ESM.xlsx-SOX2_targets_enrichment-Unnamed_104
Caption: goal, we first performed enrichment analyses on the lists of the known targets of **4**  Supplemental data file 4. GO analyses of TFs KLF4, MITF, NR3C1, and SOX2. (XLSX 2673 kb)
Genes (71): ADCY1, ANXA4, AP3B1, APC, ASAP2, BGN, CACNB3, CD36, CEP41, CISH, CLDN12, CNOT6L, COL11A2, CTNNA1, DUSP4, EGFR, ELAVL1, EZH2, FASLG, FKBP14, FLT1, FYN, GCNT1, GHRH, GNA13, GPX2, GSTP1, H2BC21, HBEGF, HEY2, HILPDA, HSP90AB1, IRS1, ITGAV, JAM3, KCNH8, KIT, MED13, MED17, MED29, MEIS1, MVB12A, NCOA3, NRP1, OAS3, PAK6, PARD6G, PIGN, PPARA, PPP2R2C, PRKAG2, PSMA1, PSMC2, PTEN, PTGR2, RAC1, RAC2, RALBP1, RHOA, RRAS2, SENP2, SH3KBP1, SKI, SLC7A1, SPHK2, SPP1, STX5, TEAD1, TIMP1, TRAF6, YPEL5

Column: 427_2023_709_MOESM4_ESM.xlsx-SOX2_targets_enrichment-Unnamed_105
Caption: goal, we first performed enrichment analyses on the lists of the known targets of **4**  Supplemental data file 4. GO analyses of TFs KLF4, MITF, NR3C1, and SOX2. (XLSX 2673 kb)
Genes (75): ADCY7, AKT1S1, ANXA9, CACNB4, CAP1, CHD4, CKB, CTNNB1, CTSB, DPYS, DUSP14, DYNLL1, EDN2, EGFR, ELOVL2, EPS15, F5, FBXW8, FGD1, GLI2, GNA14, GYS2, HEY1, HSP90AB1, IL2RG, ITGB5, ITGB8, ITPKB, KIFC3, KLF5, KLF6, LAMA3, LEFTY2, LEP, LY75, MAD2L1, MAPK1, MAPK9, MED23, MED29, MMP10, NELFE, NRG3, NRP2, OFD1, PAK1, PAK6, PALM2AKAP2, PPARD, PPP2R2D, PPP2R5A, PRKAG2, PTGER2, RAB8B, RAC1, RASA2, RGS10, RHOA, RHOB, RHOH, RPLP1, RPS23, RRAS2, SEMA3E, SLC16A1, SSR4, STAT6, TEAD2, TPM3, TRAF6, TUBB, UBE2E1, UPP1, USO1, VAPB

Column: 427_2023_709_MOESM4_ESM.xlsx-SOX2_targets_enrichment-Unnamed_106
Caption: goal, we first performed enrichment analyses on the lists of the known targets of **4**  Supplemental data file 4. GO analyses of TFs KLF4, MITF, NR3C1, and SOX2. (XLSX 2673 kb)
Genes (75): ADCY4, AKR1B1, APC, ARHGEF3, ARL4C, ARPC1A, ATP5IF1, ATP6V1G3, BRCA1, CACNG7, CASP10, CASP9, CLIC1, COL4A2, COPZ1, COX7B, CTNNB1, DCN, DENND2D, DUSP4, DUSP5, EDN1, EGF, EGFR, EIF1AX, EXOC7, FARP2, FLNB, FSTL1, GFRA1, GHR, GLB1, GMNN, GNA12, GNA13, GNA15, GPX3, HEXB, HGF, HOXC13, HTATIP2, IRF6, ITGAV, ITGB5, KANK1, KLB, KLF9, LAMC3, LMAN1, MAPK1, MECP2, NCOA3, NCOR2, PAK1, PELI1, PGM2L1, PIK3CA, PLCB4, RAPGEF5, RGS10, RHOB, RHOF, RHOH, RORA, SEMA3F, SH3KBP1, SLC7A11, SSR2, THBS1, THBS2, TIMP1, VEGFC, WNT11, ZCRB1, ZNF124

Column: 427_2023_709_MOESM4_ESM.xlsx-SOX2_targets_enrichment-Unnamed_107
Caption: goal, we first performed enrichment analyses on the lists of the known targets of **4**  Supplemental data file 4. GO analyses of TFs KLF4, MITF, NR3C1, and SOX2. (XLSX 2673 kb)
Genes (75): AREG, ARHGEF4, BCAP31, CASP9, CDC25A, CDKN1B, CEBPZ, CLTC, COL4A1, COX7C, CTNNB1, CUL4B, CYTH3, DENND2C, DNAJC3, DUSP4, DUSP5, DYNLL1, EGFR, ELOVL6, EMP1, ERBB3, F5, FAS, FBXW7, FGD5, FLNB, FLT4, FOXD1, FYN, GAB1, GPR39, GTF2A1, HEXA, HEY2, IFT70A, IKBIP, IRF7, IRS1, IRS2, JAK1, KAT2B, KNL1, LAMC3, LCK, MED12, MED16, MED23, MED27, MEF2D, MET, MMP11, NCOA3, NELFE, NR2E1, NRG1, NTN1, PAK1, PAK5, PPP3CA, RARA, RHOF, RPLP1, RXRA, STK40, TANK, TBC1D4, THBS1, TIMP4, VAV2, VEGFA, VEGFC, WNT5A, WNT8A, WWP1

Column: 427_2023_709_MOESM4_ESM.xlsx-SOX2_targets_enrichment-Unnamed_108
Caption: goal, we first performed enrichment analyses on the lists of the known targets of **4**  Supplemental data file 4. GO analyses of TFs KLF4, MITF, NR3C1, and SOX2. (XLSX 2673 kb)
Genes (73): ADCY3, AP2B1, APBB1IP, AREG, ARF6, ARHGEF1, ARPC1A, BCAR1, BUB1B, CAPZA2, CASP7, CDC25B, CEACAM1, CITED2, CLTA, COL4A3, COX7C, CTSB, CYTH2, DUSP1, DUSP5, DYNLL1, EGFR, ELOVL7, EPS15, ERBB4, FARP1, FGFBP1, FLNC, FLT4, FOXA2, FSTL3, FYN, GAB2, GID8, GNA12, GNAI1, GPC1, GYS1, IL10, IL1RAP, IRF8, IRS2, ITGB3, KDM3A, KIF9, KSR2, LGR4, MED14, MED18, MED25, MED26, MKNK1, MME, MSH6, NAA15, PAK1, PAK6, PLCB1, PPP2R5C, QPRT, RASA1, RHOD, SLC2A13, SLC7A5, TBP, TEAD3, TMED9, TRAF6, UBE2E3, VEGFA, YWHAQ, ZNF41

Column: 427_2023_709_MOESM4_ESM.xlsx-SOX2_targets_enrichment-Unnamed_109
Caption: goal, we first performed enrichment analyses on the lists of the known targets of **4**  Supplemental data file 4. GO analyses of TFs KLF4, MITF, NR3C1, and SOX2. (XLSX 2673 kb)
Genes (71): ABCC5, ADK, AHR, AP2A1, ATP6AP1, BCAR1, CASP10, CASP9, CCNE2, CDC14B, CLTC, COL4A5, CTNNA1, CTNNB1, CUL4B, CXCR4, DUSP10, DUSP5, EXOC4, EXOC7, FBXO17, FGF1, FKBP14, FLNC, GNA11, GNAI2, GPC1, GRN, H2BC21, HDAC1, HERPUD1, IL17RD, IRF6, ITGB3, ITGB3BP, ITGB8, KIFC1, KIT, LYPLA1, MAPK1, MCF2, MED13, MED17, MED25, MED27, MSMB, NCOR1, NRG2, NTF3, PAFAH1B1, PAK3, PAK6, PARD6B, PF4, PLA2G4E, PSMA8, PTEN, RAB11A, RAD51B, RALB, RANGAP1, RHOA, RHOD, RSPO3, SAP30, THBS3, TMED9, TNFRSF12A, VCAN, WWOX, ZIK1

Column: 427_2023_709_MOESM4_ESM.xlsx-SOX2_targets_enrichment-Unnamed_110
Caption: goal, we first performed enrichment analyses on the lists of the known targets of **4**  Supplemental data file 4. GO analyses of TFs KLF4, MITF, NR3C1, and SOX2. (XLSX 2673 kb)
Genes (72): ACTR1A, ADCY2, AKT1S1, ARG2, ATP6AP1, BDH2, CASP6, CLTA, CNOT12, CNOT6L, COL2A1, COL4A2, CTNNA1, CYTH4, DENND2A, DPPA4, DUSP9, EEF2K, EIF4E2, ERBB2, EXOC4, FBXW9, FGF3, FOXA2, GNA12, GUCY1B1, H2BC21, HDAC2, HEY1, ITGA3, ITGAV, LAMB3, MAPK1, MAPK9, MECOM, MED16, MED26, MSH6, NCOA3, NTN3, OSBPL10, PAK3, PAK5, PARD6B, PF4, PIK3CD, PLA2G1B, PPARD, PPP1CC, PPP2R5C, PSMA1, PTEN, RAB11B, RAF1, RHOA, RHOB, RHOU, RNF135, RPLP1, RRAS2, SERPINB4, SLC2A12, SLC7A5, SRC, SRP9, STAT1, TEAD4, TM7SF2, TOMM40, VIM, VLDLR, WWP2

Column: 427_2023_709_MOESM4_ESM.xlsx-SOX2_targets_enrichment-Unnamed_111
Caption: goal, we first performed enrichment analyses on the lists of the known targets of **4**  Supplemental data file 4. GO analyses of TFs KLF4, MITF, NR3C1, and SOX2. (XLSX 2673 kb)
Genes (69): ABLIM1, ADCY1, ALDH1A2, AP2A1, BDH1, CAMK2B, CASP10, CCND3, CD44, CEACAM1, CNOT12, COPZ2, CSAD, CXCR2, DGKE, DUSP1, EDN1, EGF, EGFR, FASLG, FGF4, FGF5, FLNB, GFRA3, GPR37, HCK, ITGA1, JAK3, LAMB3, LMAN1, MAPK1, MECOM, MED12, MED23, MED29, MMP13, MSH2, MYO9A, NEDD4, NELFA, PAK1, PAK3, PAK6, PHKG2, PHLPP1, PIK3CD, PLA2G4A, PLIN3, PPARG, RAC2, RGS16, RHOB, SEMA7A, SERP1, SERPINB1, SGK3, SLC39A11, SLC7A11, SREBF2, STAT3, TAL1, TPST2, UBE2E1, VAV2, WASF1, WASL, YPEL5, ZDHHC21, ZNF483

Column: 427_2023_709_MOESM4_ESM.xlsx-SOX2_targets_enrichment-Unnamed_112
Caption: goal, we first performed enrichment analyses on the lists of the known targets of **4**  Supplemental data file 4. GO analyses of TFs KLF4, MITF, NR3C1, and SOX2. (XLSX 2673 kb)
Genes (70): ANXA1, AP3B1, APOA2, AREG, AXIN1, BRD1, CACNA1D, CASP6, CCND1, CDC42EP5, CNOT6L, CTNNA2, DGKD, EGF, FARP2, FASLG, FBXO15, FGF5, FLNB, FOS, HBEGF, HEY2, IFT38, IL17RD, IRF9, JAK1, KIF2C, KIF9, KIT, LAMB4, LAMC2, LAPTM4B, MAPK9, MMP16, MVB12B, NCOR2, NELFA, NFAT5, PAK1, PDHB, PIGV, PIK3C3, PRCC, PSMA1, PTGS2, PTK2B, RALB, RARA, RELN, RIPK2, ROBO1, SERPINB1, SLC7A5, SMO, SMPD3, SREBF2, STAT6, TEAD1, TGFBR2, TPST1, TUBB, VAV2, VLDLR, VPS45, WASF1, WASF2, WDR11, WRN, WWP1, XPO1

Column: 427_2023_709_MOESM4_ESM.xlsx-SOX2_targets_enrichment-Unnamed_113
Caption: goal, we first performed enrichment analyses on the lists of the known targets of **4**  Supplemental data file 4. GO analyses of TFs KLF4, MITF, NR3C1, and SOX2. (XLSX 2673 kb)
Genes (66): ABI2, ADCY7, ADCYAP1, ANGPT1, ARL4C, BRCA1, CACNA1C, CAMK2D, CASP3, CCNE1, CDC42EP4, CDC42EP5, CDH1, CEACAM6, CHL1, CNOT6L, COX7C, CXXC5, DGKB, DPYD, DUSP1, DUSP9, DYNLL1, EED, EMP3, EPS15, ERBB2, EXOC5, FBXO11, FLNC, FOLR2, HDAC1, HLA-DQB1, HSP90AA1, KAT2B, LAMC2, MAPK4, MED23, MVB12A, NTRK2, PACS1, PAK1, PARD6B, PFAS, PHGDH, PHLPP2, PPARG, PPP1CC, PPP2R5A, PTGS2, RASA2, RRAS2, SLC39A10, SLC7A7, SMPD2, STYK1, TBL1X, TEAD2, TUBA3C, VEGFC, WASF2, WASL, YWHAG, ZFP36, ZHX2, ZNF41

Column: 427_2023_709_MOESM4_ESM.xlsx-SOX2_targets_enrichment-Unnamed_114
Caption: goal, we first performed enrichment analyses on the lists of the known targets of **4**  Supplemental data file 4. GO analyses of TFs KLF4, MITF, NR3C1, and SOX2. (XLSX 2673 kb)
Genes (67): ABLIM2, ACSBG1, AP2B1, ARHGEF3, ARNT, AXIN2, BRCA1, CACNG3, CAMK2B, CANX, CDC25A, CDC42EP3, CDC42EP4, CENPB, CEP250, COL4A1, COL6A1, COPZ1, DUSP6, EFNA5, EGF, EGFR, EPS15, FOLR1, FOS, GFRA2, GIT1, GNG2, GSN, HDAC1, HERPUD1, HHAT, IL15, LAMC1, LMBR1, MCM3, MED18, MED25, MSH2, NCOR2, NDC1, NELFE, PAK3, PAK5, PDPK1, PPARA, PROS1, PTH2R, PTP4A1, RAB7B, RAC2, RAD51C, RFC3, RMI1, RNF139, ROBO1, RSPO3, SGK1, SLCO2B1, SRC, STAT1, TAOK3, USP13, VEGFA, VEGFC, WNT7B, ZNF124

Column: 427_2023_709_MOESM4_ESM.xlsx-SOX2_targets_enrichment-Unnamed_115
Caption: goal, we first performed enrichment analyses on the lists of the known targets of **4**  Supplemental data file 4. GO analyses of TFs KLF4, MITF, NR3C1, and SOX2. (XLSX 2673 kb)
Genes (64): ABLIM3, ACTR1A, ADCY4, ALDH1A3, ANXA1, ARFGEF1, BGLAP, CDC42EP2, CDC42EP3, CHL1, CNOT12, COL4A6, COX8A, DSCAML1, EFNA4, EGF, EIF4E2, ETV4, EXOC4, F13A1, F5, FBXW2, FGF9, FOS, GAS1, GNAI1, GNG4, GYS2, H2AC7, HDAC2, HSPA1B, ITGA3, LAMC1, LEF1, LEFTY2, MAP4K3, MAPK10, MATN1, MED14, MED25, NCOR1, NELFE, NTRK3, PAFAH1B3, PIGY, PIM1, PPARG, PPP2R5A, PPP2R5C, PROX1, RAC1, RNASEL, SERPINB9, SHKBP1, SLC7A8, SLC9A9, SPP1, STAT3, TGFBR2, TMEM165, TUBB, UPF2, VEGFA, VEGFC

Column: 427_2023_709_MOESM4_ESM.xlsx-SOX2_targets_enrichment-Unnamed_116
Caption: goal, we first performed enrichment analyses on the lists of the known targets of **4**  Supplemental data file 4. GO analyses of TFs KLF4, MITF, NR3C1, and SOX2. (XLSX 2673 kb)
Genes (68): ADCY3, ANAPC4, AREG, ARFGEF2, ARHGEF3, ATP2B4, CACNG4, CAMK2D, CAP1, CDC42EP2, CHI3L1, CTNNB1, DLC1, DUSP4, DUSP6, DYNLL1, EFNB2, GHR, GNAI2, GPR37, GPRC5B, HSPA1A, KIF9, KIFC1, KITLG, L2HGDH, LIMK2, MAPK1, MAPK10, MAPK12, MAPK9, MED13, MED17, MEF2D, NCOA1, NCOR1, NEK2, NELFA, NME3, NRG1, NTF3, PAK6, PAX5, PECAM1, PHLPP1, PLIN2, PPM1A, PPP2R5A, PSMA1, PSMB3, RAB11A, RAF1, RFC5, RHOQ, RNF43, RNMT, SERP1, SGK2, SLC39A14, SLC39A8, SLC8A1, TEAD1, TEAD3, TPST2, TUBG1, VAMP1, WNT7A, WNT8A

Column: 427_2023_709_MOESM4_ESM.xlsx-SOX2_targets_enrichment-Unnamed_117
Caption: goal, we first performed enrichment analyses on the lists of the known targets of **4**  Supplemental data file 4. GO analyses of TFs KLF4, MITF, NR3C1, and SOX2. (XLSX 2673 kb)
Genes (66): ABI2, ADCY2, ANAPC5, ARF6, ARHGEF12, ARHGEF3, BAIAP2, BCAR1, BDH1, CACNA1I, CAP2, CASP9, CCNA2, CDC42EP1, CEACAM6, COL21A1, CTNNB1, DOCK10, DUSP5, DUSP9, EXOC5, FBP1, GAB2, GBF1, GIT1, GPRC5A, GYS2, JARID2, KIFC1, LMAN2, LRP5, MAP2K1, MAP4K4, MAPK1, MAPK12, MAX, MED27, MMP10, NCOA2, OIP5, PAK6, PELI3, PIGX, PIM2, PPARA, PPARG, PPM1B, PPP2R5C, PRMT5, PSENEN, PTGR1, PTPRZ1, RARA, RBMS1, RHOB, RHOH, RNMT, RPL12, RXRA, SPTLC2, TPST1, TRIP10, VEGFA, VEGFC, XPO1, ZIK1

Column: 427_2023_709_MOESM4_ESM.xlsx-SOX2_targets_enrichment-Unnamed_118
Caption: goal, we first performed enrichment analyses on the lists of the known targets of **4**  Supplemental data file 4. GO analyses of TFs KLF4, MITF, NR3C1, and SOX2. (XLSX 2673 kb)
Genes (68): ACSBG2, ADCY1, ANKRD1, APBB1IP, ARHGEF4, ATP2B2, AXL, BCAR1, BRD1, CASP9, CD44, CD47, CD48, CDC42EP1, CRYAA, CSRP1, CTNNB1, CUL2, DMTF1, DOCK11, DUSP6, EXOC4, FARP2, FLNB, FOS, FYN, GAB1, GNG2, GNG8, GOPC, GTF2I, GYS1, HBEGF, HDAC1, HSBP1, IFI6, KITLG, KNTC1, MAP3K2, MED12, MED26, MRAS, NRG2, PIKFYVE, PLA2G12B, PLIN2, PPARG, PRKX, PSMB1, RBL2, RHOQ, RPS27L, SDCBP, SLC39A14, SPP1, SQSTM1, STAT4, TBC1D1, TEAD1, TEAD4, TGFBR2, TPM4, UPF2, VAV3, VEGFA, WWP1, XCL1, ZEB1

Column: 427_2023_709_MOESM4_ESM.xlsx-SOX2_targets_enrichment-Unnamed_119
Caption: goal, we first performed enrichment analyses on the lists of the known targets of **4**  Supplemental data file 4. GO analyses of TFs KLF4, MITF, NR3C1, and SOX2. (XLSX 2673 kb)
Genes (64): ABI2, ADCY7, ANAPC1, AP2B1, ARF6, ARHGEF1, ATP2B1, CAP1, CCL2, CHST5, CNKSR2, COL2A1, CTNNA1, CTNNB1, CXXC4, DCP2, DUSP1, DYNLL1, EGFR, ERBB4, FAS, FBXW7, FOS, FYN, GAS6, GFRA1, GHR, GPX2, GRB14, H2AC6, IGFALS, ITGA5, ITGB8, ITPKB, KIF2C, LEO1, MAPK1, MATN3, MED23, MMP10, NEDD4, NOD1, NTRK2, PAFAH1B1, PHGDH, PIAS4, PKN2, PLAUR, PLIN3, POU5F1, PPARA, PPARG, PPP2R5C, RASA1, SLIT3, SMPD3, SRC, STIP1, TCF7, TEAD2, TFAP4, TIPE3, VGF, ZNF483

Column: 427_2023_709_MOESM4_ESM.xlsx-SOX2_targets_enrichment-Unnamed_120
Caption: goal, we first performed enrichment analyses on the lists of the known targets of **4**  Supplemental data file 4. GO analyses of TFs KLF4, MITF, NR3C1, and SOX2. (XLSX 2673 kb)
Genes (65): APC, ARHGEF4, BLM, BRD1, CD36, CD44, CD47, CTNNB1, DYNLL1, EFNB3, EGFR, FGD1, FJX1, FLNC, GAB2, GCK, GNG4, GYS1, H2AC4, HDAC9, HSPA1A, ITGAV, KIF2C, KRAS, MAP3K1, MAPK1, MRAS, NCOR2, NDC1, NOD2, NPC2, PAK3, PDCD4, PIK3CA, PKM, PLA2G4A, PLA2G4E, PLAU, PPARA, PPARD, PPP1R16B, PRKX, PSENEN, PSMA1, PSMA8, PTGER4, RAB11A, RFC3, SLC17A5, SLC7A5, SLIT2, SMPD2, SQSTM1, STAT6, STK4, STX12, TGFBR2, TJP2, TPCN2, TPM3, TRAF6, VAMP3, ZDHHC17, ZNF124, ZNF235

Column: 427_2023_709_MOESM4_ESM.xlsx-SOX2_targets_enrichment-Unnamed_121
Caption: goal, we first performed enrichment analyses on the lists of the known targets of **4**  Supplemental data file 4. GO analyses of TFs KLF4, MITF, NR3C1, and SOX2. (XLSX 2673 kb)
Genes (62): ABL1, ADAM10, ARHGEF1, ASAH1, BNIP3L, CCL1, CDC42EP5, CEP131, CFL1, CNOT6L, COX8A, CSF2RA, CTNNA3, CTNNB1, CYTH3, DNAJC5, EGF, EXOC5, FGD4, GAS6, GFRA3, IL2RG, KAT2B, KIT, KRAS, LCE3C, LY6E, MATN3, MED14, MGLL, NCF2, NCOA1, NELFE, NKD1, NME1, NRG3, NRIP1, NTRK2, PAK3, PHLPP1, PIK3CA, PKN2, PPARD, PSMA1, RAB11B, RAB7A, RAC1, RAD23A, RAPGEF4, RHOU, RNASEH2A, RNF2, RRAS2, STX5, TEK, TERF1, TGFBR3, TLR4, UGDH, VAV3, VEGFA, YWHAQ

Column: 427_2023_709_MOESM4_ESM.xlsx-SOX2_targets_enrichment-Unnamed_122
Caption: goal, we first performed enrichment analyses on the lists of the known targets of **4**  Supplemental data file 4. GO analyses of TFs KLF4, MITF, NR3C1, and SOX2. (XLSX 2673 kb)
Genes (67): AGRN, AKT1S1, AMPD3, ANGPT1, BCAR1, BID, CDK5R2, CTNNA2, DBN1, DYNC1I2, ELOVL1, ETS1, FAM13A, FAS, FOXO1, GCNT3, GFRA1, GPRC5B, GRIA1, GTF2F2, H2AC14, IRF1, ITGA9, ITGB8, JAK3, KIF2C, LAMP2, LCE3D, LRRC7, MAPK1, MAPK12, MAPK4, MAPK9, MED13, MED25, MET, MGLL, NCOA1, NEDD4, NKD2, NRG3, OAT, PIAS3, PIK3CA, PLA2G4A, PLPP1, PLXNA2, POLR2E, PSMA8, RAB7B, RASA2, RFC4, RGMB, RMI1, RNMT, SEMA4A, SF3B4, SHC1, SIPA1, SLC20A1, SLC7A5, TEAD3, TERF2, TLR6, TPCN1, USP18, YAP1

Column: 427_2023_709_MOESM4_ESM.xlsx-SOX2_targets_enrichment-Unnamed_123
Caption: goal, we first performed enrichment analyses on the lists of the known targets of **4**  Supplemental data file 4. GO analyses of TFs KLF4, MITF, NR3C1, and SOX2. (XLSX 2673 kb)
Genes (65): ABL2, ADAM17, ASAH1, BCAR1, BID, CAPZA2, CBR1, CCNA2, CD44, CDC42EP4, CHML, COL6A1, EGF, FARP2, FOS, GAB2, GAP43, GART, GCNT1, GFRA2, GNG8, HDAC7, HLA-DQB1, IDUA, IMPA2, INO80C, ITFG2, ITGA5, ITGAV, JAK1, KAT2B, KIF5A, KLB, KRAS, LCK, LINGO1, LY96, MAPK1, MAPK10, MAPK9, MAPT, MKNK1, MMP13, MSI2, NCOA2, P2RX5, PAFAH1B3, PIK3CA, PLEC, PSMB3, PTF1A, RAE1, RHOQ, RHOU, SEMA4D, SGK1, SLC38A1, SLC8A1, STK36, STX16, TBP, TMF1, UBE2E1, ZIK1, ZNF595

Column: 427_2023_709_MOESM4_ESM.xlsx-SOX2_targets_enrichment-Unnamed_124
Caption: goal, we first performed enrichment analyses on the lists of the known targets of **4**  Supplemental data file 4. GO analyses of TFs KLF4, MITF, NR3C1, and SOX2. (XLSX 2673 kb)
Genes (65): ABL1, APOL1, ARHGAP35, ASAH2, ATP6V1B2, CCN2, CDC25A, CDC42EP3, COL15A1, DBN1, DNAJC3, DNAJC7, DUSP9, EIF4E2, ERBB3, FOXA2, FOXC1, FOXO3, GFRA3, GSC, GSTP1, HSBP1, HSP90AA1, INO80B, LAMB3, LIMK2, MAP2K1, MAPK1, MAPRE2, MET, MYH14, NCOA2, NCOR1, NCOR2, NDC1, NEDD9, NTRK2, P2RX3, PAFAH1B1, PAX5, PHKG2, PTK2B, PTMA, PTPN6, RABGAP1, RAC1, RAPGEF4, RASA3, RFK, RHOA, RHOQ, RMI1, RPL12, RXRG, SFPQ, SH3GL3, SIRPA, TAOK3, TBL1XR1, TRAF6, UGGT1, VEGFC, VPS45, WNT11, ZNF473

Column: 427_2023_709_MOESM4_ESM.xlsx-SOX2_targets_enrichment-Unnamed_125
Caption: goal, we first performed enrichment analyses on the lists of the known targets of **4**  Supplemental data file 4. GO analyses of TFs KLF4, MITF, NR3C1, and SOX2. (XLSX 2673 kb)
Genes (64): ADAM23, ADCY4, AMOT, ARF6, BLM, CDC25B, CDC42EP2, CDC42EP5, CISH, CX3CR1, DCSTAMP, DLST, DOCK10, DUSP6, DVL2, EGF, EGFR, FAS, FLNB, FOLR2, FOS, FOXO1, GNAI1, IFNA14, IFNG, IRS1, ITGA5, JAK3, KIT, LAMA2, MAPK1, MBTPS1, MCF2, MED27, MET, MMP13, NEUROG3, P2RX2, PCYT1B, PDPK1, PLXNA1, PSMA1, PTN, RGMA, RGMB, RHOQ, RUNX1T1, S1PR3, SATB1, SEMA4B, SF3B5, SGMS1, SQSTM1, STX16, SYK, TAF9B, TEAD4, TK1, TLR3, TNKS2, VAMP3, VCAN, VEGFA, WIF1

Column: 427_2023_709_MOESM4_ESM.xlsx-SOX2_targets_enrichment-Unnamed_126
Caption: goal, we first performed enrichment analyses on the lists of the known targets of **4**  Supplemental data file 4. GO analyses of TFs KLF4, MITF, NR3C1, and SOX2. (XLSX 2673 kb)
Genes (64): ADCY3, AKAP1, AKR1D1, AKT1S1, ARL2, BECN1, CACNG7, CAMK1, CCL20, CDC42EP1, CDH5, CLIP1, DYNLL1, EGLN1, ENOPH1, FGF20, FOLR1, FRMD4B, FYN, GAL, GFRA2, GPC5, GPS1, HBEGF, HGF, HLA-DQB1, ITGA9, KRAS, LAMB4, LRRC7, MAP4K3, MAPK10, MBD5, MED26, NAV3, NCF2, NCOR1, NFIX, PAFAH1B1, PCOLCE2, PDPK1, PLCB4, PSMB1, PSMB3, PTGER2, PTGS2, RAB7A, RAP1B, RHOB, RPS27L, SEMA4C, SEMA5A, SRGAP3, STARD3NL, STAT3, STK10, TAL1, TBL1X, TGFBR2, TLR3, TOP3A, VCP, YWHAG, ZNF483

Column: 427_2023_709_MOESM4_ESM.xlsx-SOX2_targets_enrichment-Unnamed_127
Caption: goal, we first performed enrichment analyses on the lists of the known targets of **4**  Supplemental data file 4. GO analyses of TFs KLF4, MITF, NR3C1, and SOX2. (XLSX 2673 kb)
Genes (63): ACOX1, AP2B1, ARHGAP35, ARNT2, BRD1, CCND1, CCNE2, CDC25B, CREB5, CXCR4, DOCK11, DYNC1I2, ELOVL1, ELOVL5, ERBB4, F2R, FBXO44, FOS, GCNT1, GNAI2, HSD17B3, HSPA13, HSPA1B, IRF9, IRS4, ITGA3, JAK1, KITLG, LAMTOR3, LRRC4C, MAPK4, MAPK9, NCAM1, NOTCH1, NR1H3, OAS1, PAFAH1B1, PLCD3, PORCN, PPARG, PSMA1, PTGS2, RAB1A, RARA, RASA4, RHOA, RPL15, RXRG, SATB1, SEMA4F, SF3B3, STYK1, TBL1X, TERF1, TMEM37, TMPRSS6, TRAPPC10, USO1, VAMP3, VAV2, WDR33, WNT3, ZEB1

Column: 427_2023_709_MOESM4_ESM.xlsx-SOX2_targets_enrichment-Unnamed_128
Caption: goal, we first performed enrichment analyses on the lists of the known targets of **4**  Supplemental data file 4. GO analyses of TFs KLF4, MITF, NR3C1, and SOX2. (XLSX 2673 kb)
Genes (63): ADCY2, ARG2, ATP1B1, ATP6V1B1, BASP1, BCL2L11, CCNE1, CDC42EP3, CDH4, CEACAM6, CFLAR, CNOT6L, CST6, ENAH, EPCAM, GBP2, GPS1, HBEGF, HSP90AA1, HSPA1A, HSPA1B, IRS2, ITGA1, KRAS, LAMA1, LAMA3, MAPK12, MED23, MYH10, NQO1, NR1H2, PAFAH1B1, PAK1, PHLPP2, PLAU, PLCD4, POLR2J, POT1, PPARG, PPM1A, PPP2R5C, PSMA8, PSMB1, RAB7A, RNASEH2A, RNMT, RPL18, SEMA4G, SGMS2, SH2B2, SLC20A1, SMARCD1, SOCS2, SPHK2, SREBF2, STX18, TCF7L2, TERF2, TPST2, VAMP3, VEGFC, VSNL1, WNT4

Column: 427_2023_709_MOESM4_ESM.xlsx-SOX2_targets_enrichment-Unnamed_129
Caption: goal, we first performed enrichment analyses on the lists of the known targets of **4**  Supplemental data file 4. GO analyses of TFs KLF4, MITF, NR3C1, and SOX2. (XLSX 2673 kb)
Genes (60): ADCY1, ARHGDIA, BLVRB, CCNA2, CCND3, CDKN2B, CFL1, COL11A1, COL15A1, CREB5, DKC1, DOK2, DYNC1I2, EGF, EGFR, ELOVL2, ERBB2, ERBB3, FBXO40, G3BP1, GPC1, GPS1, HSPA1A, IFI6, IRF1, ITFG2, KIT, KLF2, KRAS, LEFTY2, LYPLA1, MAP4K4, MAPK12, NCOR2, NOXO1, NR1H3, NR1I3, PALM2AKAP2, PHLPP1, PHLPP2, PPARA, PPARD, PPM1B, PPP2R5A, PRDM1, PSMA1, PSMD11, PTGS1, RAB7A, RAE1, RGMA, RMI1, RXRA, SMAD2, SRGAP1, SYK, TCF7L1, TEK, TFDP2, TPST1

Column: 427_2023_709_MOESM4_ESM.xlsx-SOX2_targets_enrichment-Unnamed_130
Caption: goal, we first performed enrichment analyses on the lists of the known targets of **4**  Supplemental data file 4. GO analyses of TFs KLF4, MITF, NR3C1, and SOX2. (XLSX 2673 kb)
Genes (56): ADCY7, ANAPC4, ARHGDIB, CAB39, CAMK2B, CCRL2, CDC42EP4, CDH11, CDH2, CENPA, CXCR4, DEPDC5, DSCAML1, DYNC1I2, EGLN3, ERBB4, FGF1, G3BP2, GPS1, GSTP1, HSD17B1, ITGA3, ITGA9, KAT2B, LAMA4, MAP3K2, MAPK1, MEF2D, MRAS, NAPG, NCOA3, NCOR2, NR1H2, PDPN, PDXK, PLXNA4, PPARA, PPP2R5C, PSMB9, PTGS1, RAB31, RAPGEF4, RASA2, RBL2, RHOB, RPL12, SHC1, SOCS3, STIM1, SULT1E1, TET1, TGFB2, TPI1, VEGFA, WNT7B, ZNF235

Column: 427_2023_709_MOESM4_ESM.xlsx-SOX2_targets_enrichment-Unnamed_131
Caption: goal, we first performed enrichment analyses on the lists of the known targets of **4**  Supplemental data file 4. GO analyses of TFs KLF4, MITF, NR3C1, and SOX2. (XLSX 2673 kb)
Genes (58): AKR1C3, ANAPC5, ARF6, ATXN7, CDC42EP2, CDH11, CFL1, CHI3L1, DCSTAMP, DGKQ, EEF2, EGFR, EGLN2, ELOVL6, FARP2, FGD1, FGF3, FOS, FYN, GBP3, GGA2, HBEGF, HIPK2, LAMA2, LEFTY2, MAP3K3, MAPK10, MAPKAPK3, MED25, MKNK1, NOXO1, NRXN1, PDPK1, PGRMC1, PLXNA3, PPARD, PRUNE2, PSMA8, PSMB3, PTGER2, PTGER4, PTGS2, RASA3, RBL2, RNMT, SC5D, SLC4A7, SMAD3, SPHK2, TFDP1, TLR4, TMF1, TMSB10, TNKS, TPM4, USP13, VAV2, WNT7A

Column: 427_2023_709_MOESM4_ESM.xlsx-SOX2_targets_enrichment-Unnamed_132
Caption: goal, we first performed enrichment analyses on the lists of the known targets of **4**  Supplemental data file 4. GO analyses of TFs KLF4, MITF, NR3C1, and SOX2. (XLSX 2673 kb)
Genes (58): CAMK2D, CEPT1, COL11A2, COL2A1, CRYGC, CTNNB1, CUL1, DCP2, DCX, EIF4EBP1, ELOVL5, ELOVL7, ENAH, FGD1, FGD4, FGF4, GGA1, H2BC9, HBEGF, HDAC2, ITGA1, JAM2, LAMA1, MAP2K3, MAP3K1, MAPK10, MMP13, NCOR1, NR1H3, NTF3, PAX5, PPARD, PPARG, PRNP, PSMB1, PSMB3, PTCH1, QKI, RABGAP1, RASA1, RBBP7, RGS16, RPL12, SCG3, SCN9A, SH2B1, SHLD2, STAT1, STAT3, STIM1, SULT1E1, TFDP2, TFPI, TPM3, TRAK1, TTLL7, VAMP3, ZNF595

Column: 427_2023_709_MOESM4_ESM.xlsx-SOX2_targets_enrichment-Unnamed_133
Caption: goal, we first performed enrichment analyses on the lists of the known targets of **4**  Supplemental data file 4. GO analyses of TFs KLF4, MITF, NR3C1, and SOX2. (XLSX 2673 kb)
Genes (53): APC, BCAR1, BIRC5, CAMK2B, CEBPG, CENPA, CNTN6, COL11A1, CXXC1, DGKK, DHRS3, DYNC1I2, EGF, EGFR, ELOVL2, ERBB2, GART, GET3, H2BC3, HDAC2, HTT, IGF1R, KANK1, KITLG, LAMA2, LMAN1, LY6G6F, MAP3K3, MED27, NAE1, NCOR1, NOXA1, NRTN, PIK3CA, PPP2R5A, PSEN2, PSMA1, PSMA8, PSMB1, PSMB9, PTCH2, SORBS1, SPSB2, SRC, STX16, TBL1X, TMOD1, TMOD3, TMPRSS4, TRAF6, UCP2, WNT7B, ZNF473

Column: 427_2023_709_MOESM4_ESM.xlsx-SOX2_targets_enrichment-Unnamed_134
Caption: goal, we first performed enrichment analyses on the lists of the known targets of **4**  Supplemental data file 4. GO analyses of TFs KLF4, MITF, NR3C1, and SOX2. (XLSX 2673 kb)
Genes (55): AGBL4, ANAPC1, AP2M1, BMP4, CAMK2D, CST3, CTNNB1, DES, DSCAML1, ERF, FGD1, FGD5, FGF5, FOXO3, GC, GGA3, GNA12, GNAI1, GPR45, GPS1, GSTP1, HAS2, HAS3, HDAC1, ITPK1, JAM3, KIT, LAMA4, MAP2K1, MAPK15, MED26, MGLL, MSN, MYH9, NTN4, PHLPP1, POT1, PPP2R5C, PRKX, PSMA1, PTGR1, RAF1, RASA2, RPL13, RPS27L, SERPINB13, SGK1, SOCS6, STAT1, STAT3, TBXAS1, TRAT1, USF1, VRK2, WT1

Column: 427_2023_709_MOESM4_ESM.xlsx-SOX2_targets_enrichment-Unnamed_135
Caption: goal, we first performed enrichment analyses on the lists of the known targets of **4**  Supplemental data file 4. GO analyses of TFs KLF4, MITF, NR3C1, and SOX2. (XLSX 2673 kb)
Genes (55): ADCY7, BGN, CDC45, CDH5, COL11A2, COL6A1, CPA4, CUX1, CXCR4, DGKH, DLG1, EXOSC6, FGF17, FOXO1, GCK, GK, GNAI2, HAS2, HDAC2, IL6ST, KCTD3, LAMA1, LRP4, MAD1L1, MAPK1, MAPT, MDM2, MED26, NR1I3, PGRMC2, PPARA, PPARD, PRSS41, PSMC2, RBL2, RBMS1, RNMT, RPL12, SC5D, SH3GL2, SLC16A1, STAT3, TAL1, TEK, TNIP3, TNRC6C, TPM3, TRAK2, USO1, WDR33, WNT7A, WNT8A, WWP2, YAP1, ZNF227

Column: 427_2023_709_MOESM4_ESM.xlsx-SOX2_targets_enrichment-Unnamed_136
Caption: goal, we first performed enrichment analyses on the lists of the known targets of **4**  Supplemental data file 4. GO analyses of TFs KLF4, MITF, NR3C1, and SOX2. (XLSX 2673 kb)
Genes (54): CENPA, CEPT1, COL2A1, CRP, CXCL12, DEPDC5, DHRS9, EGFR, ELOVL6, EXOSC5, FAM91A1, FBXW11, FGD4, FGF9, FLNB, GLS2, H2BC5, HDAC1, LAMA3, LAMA4, LMAN2, MAP2K1, MAPK12, MED23, MGAT1, MX1, NFIL3, NFKBIA, NFYA, NR1I3, PHLDB2, PKN2, PSMB9, PTGR2, RALB, RAP1B, RAPGEF5, RARA, RNMT, RPS27L, SAMM50, SGK3, SH3BGRL, SHC1, SLC5A11, SOCS5, SP8, SPSB1, SRC, STX18, SYT10, THBS1, VEGFC, ZNF468

Column: 427_2023_709_MOESM4_ESM.xlsx-SOX2_targets_enrichment-Unnamed_137
Caption: goal, we first performed enrichment analyses on the lists of the known targets of **4**  Supplemental data file 4. GO analyses of TFs KLF4, MITF, NR3C1, and SOX2. (XLSX 2673 kb)
Genes (53): AGRN, B4GALT6, BAG4, BMP2, CDK5, CEBPD, CKB, COL19A1, CRYBA4, CSNK1G2, CTNNA1, EGFR, EXOSC4, FLNC, FSTL1, GC, GFPT2, GPAM, GRAP2, HDAC1, HSF1, IFI16, IGFBP3, IL2RG, ITGA5, ITPR1, LAMA3, LMAN1, MAPK10, MED29, MLH1, MNAT1, NCOR2, NFYB, PAPSS2, PAX6, PIK3CA, PLA2G1B, PPARG, PSMA8, PTGS2, RPL12, RPL15, SEMA6A, SRC, STX5, TEC, TEX2, TLR4, TNRC6C, TTLL1, VEGFA, ZNF219
